Paper: PMC11097068
Source: Rummagene, which extracts columns of genes from supplementary tables. Genes are given as human symbols even where the study used another organism, and not in the table's order.

Column: main.nxml-Table_1-Gene
Genes (7): COLEC12 CYP11A1 CYP19A1 GAPDH GPX1 HMGCR THRSP

Column: mmc2.xlsx-GBH34_vs_control-gene
Genes (648): AACS ABCA8 ABCC5 ABCC9 ACCSL ACKR1 ACVR1C ADD2 ADGB ADGRV1 ADK AGBL1 AGBL2 AGRN AGXT2 AKAIN1 AKNA ALDH1L2 AMER2 AMPH ANK1 ANKEF1 ANKRD29 AOC1 AP1S2 AP3S1 APOA4 ARHGAP24 ARHGEF1 ARL4A ASB9 ASPG ATP12A ATP13A4 ATP13A5 ATP1B3 ATP2A3 ATP8A1 ATP8B1 B3GALT5 BAALC BAMBI BASP1 BCAS1 BDP1 BFSP1 BOC BRD4 BTN3A2 BTN3A3 C10orf71 C11orf16 C11orf52 C1D C21orf91 C3 C4A C5orf15 CA7 CABLES2 CACNA1I CADM2 CASR CASS4 CASZ1 CAT CATIP CAVIN4 CCDC146 CCDC166 CCDC17 CCDC33 CCDC57 CCDC60 CCDC78 CCDC91 CCK CCN5 CD9 CDH1 CDHR3 CEBPA CELF4 CEP126 CFAP100 CFAP126 CFAP144 CFAP251 CFAP44 CFAP45 CFAP52 CFAP65 CFAP77 CFAP99 CFTR CHAD CHGA CHGB CHIA CHL1 CHRAC1 CHRDL2 CHRNA3 CHRNA5 CHRNA7 CHRNB4 CHST15 CITED4 CLBA1 CLDN3 CLEC3A CLIC6 CLMN CLPS CLPTM1L CNKSR2 CNTN5 COL17A1 COL25A1 COL26A1 COL28A1 COL6A6 COMP CORO2B COX20 CPM CPN2 CRABP1 CRACDL CRYBA1 CSF3R CTXN1 CXCR4 CYB561 CYB5A CYB5R2 CYCS CYP24A1 CYP26B1 CYP2C18 CYP2W1 CYP51A1 CYTL1 DAW1 DBH DDC DDX60 DEGS1 DHCR24 DHCR7 DIPK1A DLEC1 DLG2 DNAH1 DNAH10 DNAH5 DNAH9 DNAI2 DNAI3 DNAI4 DPH7 DPP6 DR1 DRC1 DRC11 DRC12 DRC2 DYDC2 DYNLT4 EBF2 EBF3 ECM1 EEIG2 EFHC1 EHF EIF1AX EIF4A2 EIF4E ELAPOR2 ELF3 ELF5 ELN ELOVL7 EMB ENTPD8 EPB41 EPHA4 ERICH3 ERICH6 ERO1B ESM1 ETNK1 EVPL EXPH5 EXTL2 FABP4 FADD FAM117A FAM180A FAM20A FAM3C FAM78A FAM81A FAM81B FBLN7 FBXO4 FDPS FHAD1 FKBP14 FKBP5 FOXA1 FOXA2 FOXD2 FOXG1 FOXI3 FOXJ1 FOXO1 FOXP4 FSTL3 FTCD G0S2 G6PC1 GABRB3 GADD45G GAL GALNT14 GALR2 GAP43 GAS2L2 GBP7 GCH1 GFRA3 GFRAL GHITM GID8 GIMAP6 GJD2 GLO1 GLRA3 GLRB GMNC GNAI1 GNAT1 GNB5 GNPNAT1 GOLGA7B GOLM1 GOLPH3L GPIHBP1 GPRC5A GPRC6A GPX2 GRB7 GRHL2 GRIN2A GSN GSTT1 HACD3 HAL HEXIM1 HHIPL2 HMGCR HMGCS1 HMGCS2 HMMR HOATZ HOMER1 HOPX HS2ST1 HSD11B2 HSD3B1 HSDL2 HSPA13 HSPB3 HSPE1 HTR1E HTR2A HTR3A HYDIN IDI2 IDNK IFI6 IFIT5 IFNLR1 IFT20 IL13RA2 IL17F INCENP INHA INPP5K INSIG1 IRF4 IRX3 IRX6 JAM2 KANSL1 KANSL2 KATNBL1 KCNE3 KCNG4 KCNJ16 KCNJ8 KCNK9 KDSR KHDRBS2 KIAA1143 KIAA1217 KIF26B KIFC2 KL KNTC1 KRT80 LACTB2 LAD1 LAMP3 LAPTM4A LBR LBX1 LGSN LHFPL5 LIN7C LIPE LOX LPAR3 LRRC43 LRRN3 LSS LYG2 LZTS1 LZTS3 MAEA MAP7D2 MAPK10 MARCHF5 MAT1A MATN4 MCFD2 MECOM MERTK MFSD2B MGAM MGAT4A MISP MLNR MMP10 MORN5 MOXD1 MPHOSPH6 MRAP MRPL53 MRPS17 MSMO1 MST1 MTMR8 MTUS2 MUC13 MUC16 MUC4 MYO5C MYO6 MYO9A MYOF NADK NADK2 NAPEPLD NEGR1 NELL2 NFASC NFATC2 NFIL3 NIM1K NIPAL2 NKAIN3 NKX2-1 NKX2-8 NMNAT2 NPPA NPY NR1D1 NRIP2 NSG2 NSUN7 NT5DC4 NT5E NUGGC NUP210L NXPH1 NYAP2 OASL ODAD2 ODAD4 OLFM3 OLFML1 OLFML2B ONECUT3 OPN1LW ORM1 OSCP1 PAICS PAIP1 PALS1 PANK3 PAPPA2 PCARE PCDH10 PCDH17 PCOLCE2 PCP4 PDK4 PDP1 PEX13 PFKFB1 PGA5 PGLYRP2 PGRMC1 PHLDA3 PI16 PIEZO1 PIGP PIGR PITX1 PKP3 PLBD1 PLEKHA6 PLEKHN1 PLEKHS1 PLIN1 PLPP4 PLPPR1 PLXNA4 PNMT PNPLA2 PNPLA3 POLN POMP POU2AF3 POU4F1 PP2D1 PPARGC1B PPAT PPEF1 PPIL6 PPP1R42 PPP2R3A PPP4R4 PRDM16 PRDM6 PRKACA PRKAR2A PROB1 PROCA1 PROM1 PRR5L PSMA2 PTCHD3 PTGDS PTGES PTGS2 PTK2B PTPRR PXDNL QRICH2 RAB32 RAB33B RAB3C RAB4A RADIL RAMAC RASAL1 RBP7 REEP6 RERG RGL4 RGR RGS4 RHOBTB3 RIBC1 RIN3 RMDN2 RNF141 RNF144B RNF149 RORB RP1 RPL27A RPL29 RPL35A RPL37 RPL5 RPS6KA6 RPS7 RRP1B RSAD2 RSPH1 RSPH9 RTN1 RUBCNL RUNX2 RXRG SACK1F SAMD9L SATB2 SCARA5 SCG5 SCN1A SDF2L1 SEMA4B SERPINB2 SERPINC1 SEZ6 SEZ6L SFRP1 SFTPA1 SGO1 SGTB SH3GL2 SKIC8 SKP2 SLC14A2 SLC16A9 SLC18A1 SLC18A2 SLC1A1 SLC1A6 SLC22A16 SLC23A1 SLC23A2 SLC25A24 SLC26A9 SLC31A1 SLC35D3 SLC4A1 SLC51A SLC5A7 SLC6A15 SLC6A2 SLC7A14 SLC9A2 SLITRK4 SMAD2 SMAD5 SMIM13 SNAP25 SNAP91 SNAPC5 SNORC SNTN SOAT1 SOD1 SOX2 SP7 SPAG8 SPDEF SPHKAP SPINK2 SPINK5 SPOCK1 SPRING1 SPTB SPTBN2 SPTSSA SQLE SSH2 ST6GALNAC2 ST6GALNAC5 ST8SIA3 STAM STAR STARD10 STARD4 STC2 STEAP1 STEAP2 STEAP4 STMN2 STMN3 STMN4 STRA6 STX2 STX7 SUOX SV2C SYT1 SYT4 SYT8 TAF1A TAGLN3 TAL1 TAMM41 TBX20 TBX22 TCP11 TENT5D TGDS TH THRSP THY1 TIAM1 TLCD4 TLE4 TLX2 TMED2 TMEM125 TMEM128 TMEM14C TMEM255A TMEM41B TMEM45A TMEM79 TMIE TMPRSS4 TNFAIP1 TNNC1 TNXB TOMM7 TRIM28 TSPAN13 TTC34 TTC39B TTLL10 TTLL8 TTPA TULP1 TWF1 TXN UFM1 UGT2A1 UMOD UPK3BL1 UPP1 UQCRFS1 USP53 VENTX VILL VPS4B VTN VWA2 VWA3A VWA3B WFDC2 WNT3A WNT9A XYLT1 ZBTB32 ZBTB7B ZNF518B ZNFX1 ZP3
